Gene lists read by software from the paper's tables and supplementary files (Rummagene). Names were converted to human gene symbols, whatever the organism studied; row order is not kept.

Genes (63): ACTB B2M CCR7 CD14 CD163 CD19 CD2 CD200 CD22 CD244 CD27 CD274 CD33 CD36 CD37 CD38 CD3E CD4 CD40 CD40LG CD44 CD47 CD48 CD5 CD52 CD53 CD55 CD59 CD69 CD7 CD72 CD82 CD84 CD86 CD8A CD9 CR1 CTLA4 DPP4 FCGR1A ICAM1 ICAM2 ICAM3 ICOS IL7R ITGA2B ITGA4 ITGB1 ITGB2 KLRB1 KLRK1 LY9 NCR3 PDCD1 PTPRC SELP SELPLG SIGLEC7 SLAMF1 SPN TFRC TNFRSF13C TNFRSF9
Column: 41592_2024_2268_MOESM4_ESM.xlsx-Table_S1_Diff_abundance-protein; 41592_2024_2268_MOESM4_ESM.xlsx-Table_S3_CD3_cappling_Tcells-marker; 41592_2024_2268_MOESM4_ESM.xlsx-Table_S3_CD20_Rituximab_Raji-marker; 41592_2024_2268_MOESM12_ESM.xlsx-2C-marker

Genes (41): B2M CCR7 CD2 CD22 CD244 CD27 CD274 CD37 CD38 CD3E CD4 CD40 CD44 CD47 CD48 CD5 CD52 CD55 CD59 CD69 CD7 CD82 CD84 CD86 CD8A DPP4 ICAM1 ICAM2 ICAM3 ICOS IL7R ITGA4 ITGB1 ITGB2 KLRB1 KLRK1 LY9 PTPRC SELPLG SPN TNFRSF13C
Column: 41592_2024_2268_MOESM4_ESM.xlsx-Table_S4_Diff_abundance-marker; 41592_2024_2268_MOESM4_ESM.xlsx-Table_S4_Diff_Polarity_Morans_I-marker; 41592_2024_2268_MOESM4_ESM.xlsx-Table_S4_Diff_Polarity_Morans_Z-marker; 41592_2024_2268_MOESM4_ESM.xlsx-Table_S4_Diff_Colocalization-marker_1; 41592_2024_2268_MOESM10_ESM.xlsx-5-marker; and 3 more

Genes (40): CCR7 CD2 CD22 CD244 CD27 CD274 CD37 CD38 CD3E CD4 CD40 CD44 CD47 CD48 CD5 CD52 CD55 CD59 CD69 CD7 CD82 CD84 CD86 CD8A DPP4 ICAM1 ICAM2 ICAM3 ICOS IL7R ITGA4 ITGB1 ITGB2 KLRB1 KLRK1 LY9 PTPRC SELPLG SPN TNFRSF13C
Column: 41592_2024_2268_MOESM4_ESM.xlsx-Table_S4_Diff_Colocalization-marker_2; 41592_2024_2268_MOESM17_ESM.xlsx-7-marker_2

Genes (62): ACTB B2M CCR7 CD14 CD163 CD19 CD2 CD200 CD22 CD244 CD27 CD274 CD33 CD36 CD37 CD38 CD3E CD4 CD40 CD40LG CD44 CD47 CD48 CD5 CD52 CD53 CD55 CD59 CD69 CD7 CD72 CD82 CD84 CD86 CD8A CD9 CR1 CTLA4 DPP4 FCGR1A ICAM1 ICAM2 ICAM3 ICOS IL7R ITGA2B ITGA4 ITGB1 ITGB2 KLRB1 KLRK1 LY9 NCR3 PDCD1 PTPRC SELP SELPLG SLAMF1 SPN TFRC TNFRSF13C TNFRSF9
Column: 41592_2024_2268_MOESM4_ESM.xlsx-Table_S5_antibodies-Target_name

Genes (5): CD19 CD2 CD3E CD4 CD8A
Column: 41592_2024_2268_MOESM7_ESM.xlsx-2D-marker

Genes (13): CD244 CD27 CD44 CD59 CD86 CD8A ICAM2 ICAM3 ICOS IL7R KLRB1 SELPLG SPN
Column: 41592_2024_2268_MOESM9_ESM.xlsx-4A-marker

Genes (9): B2M CD37 CD38 CD44 CD8A DPP4 ICAM3 PTPRC SELPLG
Column: 41592_2024_2268_MOESM9_ESM.xlsx-4B-marker

Genes (5): CD37 CD3E ICAM3 PTPRC SELPLG
Column: 41592_2024_2268_MOESM9_ESM.xlsx-4D-marker

Genes (29): B2M CCR7 CD2 CD27 CD274 CD37 CD38 CD3E CD4 CD44 CD47 CD48 CD5 CD52 CD55 CD59 CD7 CD82 CD86 CD8A DPP4 ICAM1 IL7R ITGA4 ITGB1 ITGB2 LY9 PTPRC SPN
Column: 41592_2024_2268_MOESM13_ESM.xlsx-3A-marker

Genes (24): B2M CCR7 CD19 CD22 CD27 CD37 CD38 CD40 CD44 CD47 CD48 CD55 CD59 CD72 CD82 CD84 CD86 DPP4 ICAM1 ITGA4 ITGB1 ITGB2 PTPRC TFRC
Column: 41592_2024_2268_MOESM13_ESM.xlsx-3B-marker

Genes (17): B2M CD2 CD37 CD3E CD44 CD47 CD48 CD52 CD59 CD7 CD86 DPP4 ICAM3 ITGB1 ITGB2 PTPRC SELPLG
Column: 41592_2024_2268_MOESM20_ESM.xlsx-10_nodes-name

Paper: PMC11166577
